Gene lists read by software from the paper's tables and supplementary files (Rummagene). Names were converted to human gene symbols, whatever the organism studied; row order is not kept.

Genes (35): SLC5A6, ZNF165, ZKSCAN4, PCNX3, TRIM38, ARL2, CDC42BPG, PKD2, THBS3, PPM1K, PYGM, ZNRD2, PPM1G, BTN3A2, EHD1, PGBD1, ATG2A, SLC2A9, KAT5, ZFTA, LRRC43, MAP3K11, PRSS16, BCL7B, NEMP1, NRBP1, ABCG2, WDR1, R3HDM2, KRTCAP3, ZNF513, ATRAID, MEN1, BABAM2, ZNF512
Column: 41467_2022_34016_MOESM4_ESM.xlsx-GOUT-Gene_name; 41467_2022_34016_MOESM4_ESM.xlsx-GOUT-Gene_ID
Caption: 24 traits (Ntotal ≈ 5,600,000 without adjusting for sample overlap across studies, Supplementary Data **1**)  Supplementary Data 1

Genes (259): GPR3, CLIC1, KLHL17, HSPA4, WARS1, ARVCF, SLC18B1, H2BC17, PAX5, ABCF3, NTN5, SPATA33, PRELID1, TNFSF13, NMT1, HEXIM2, KDM6B, SMG8, RALGAPA1, CDC16, MAPKAP1, JMJD7, TCTN1, CTSB, HOXC4, UPF3A, PPCS, ITPKA, SEMA7A, VKORC1, ANKK1, ZNF26, PIGV, ZDHHC18, RANBP2, ACE, GTF2B, DIP2B, RMC1, ZNF891, CLIC4, YEATS4, PPP1CC, SPINK8, PHKG2, CDC25A, ERI1, HLA-B, ADO, GALNT4, TMEM116, DDX19B, MPO, ZNF589, SLC5A11, IMPA1, CTDNEP1, QPCT, UBE2Z, ZNF443, RHD, PTPN12, BMAL1, VGLL4, EGFL8, SLCO3A1, MFHAS1, PHF13, CFDP1, SCAI, ZNF668, CENPO, TNXB, H2BC12, MAP4, FNBP4, RSRC1, TP53, STX12, SIK2, AK9, NCF1, TNFSF12, HLA-DQA2, GPATCH3, GNGT2, CPEB4, NUP160, MANBA, NSUN6, APOLD1, OSGIN2, ZBTB24, SWAP70, RPAP3, DDR1, FBN2, VWA7, SFXN2, DVL2, PWWP2B, CSK, CRIP3, RPP25L, NBN, RTF1, PABPC4, BCKDK, SCAMP2, BLK, COG4, CSTPP1, OS9, ATF1, GRK4, FES, LTK, USP38, PFKM, ZBTB4, CHD3, ATP5MC1, GAB1, SNX16, HLA-DRB5, HSD17B12, RRP1B, PHF12, SMN2, ACADVL, PRRC2A, AIF1, LTA, PPT2, SDCCAG8, PLXNB1, H3C6, ZZEF1, TP53INP1, DCAKD, SLC39A13, MTHFR, H2BC5, NT5C2, CEP170, GIT2, CLCN6, SPNS1, RHOC, HINT3, ANAPC4, ULK3, TCEA2, NPPA, ARID1A, CSNK2B, HOXB9, EDEM3, CFAP119, UNC13D, SLC4A7, DCAF16, GLRX2, CLEC18A, PPP1R3B, TRIM38, KDF1, BAG6, MAPKAPK5, VARS2, ABCF1, ATP6V1G2, SIDT2, CYP2U1, NUDT2, NSD1, EIF3C, ARF1, CWF19L2, KIF24, SPATA2L, FDFT1, HSD3B7, HAUS8, B3GALT2, ARHGAP1, PCNX3, PIK3C2A, MPDU1, CDK11A, NSG2, TNK1, PRKD3, NELFCD, HECTD4, ZBTB46, SAPCD1, NEIL2, CD164, LIMA1, NR1H3, MLF1, H4C9, ZNF585B, CKB, ZNF793, POC1B, INO80E, TNNT3, MPI, NCR3, RPN1, HLA-DRB1, SPG7, NME6, LDB1, RERE, FMNL3, PHETA1, NOTCH4, MTMR9, NAA60, FAM167A, SLC48A1, CHP1, SLC68A1, PTPRJ, CNNM2, AGPAT1, CLOCK, RAPSN, NDUFAF1, NAA25, SIPA1, COX5A, TRAFD1, GTF2I, PPL, AKR1B1, SLC9A1, TBX21, DNMT3A, PSMC3, LYZ, VARS1, ABHD17C, HIVEP3, OPRL1, DGKD, BANF1, WASF2, ACP2, CHEK2, DDB2, DDAH2, RASIP1, EYA3, HLA-C, SLC35G5
Column: 41467_2022_34016_MOESM4_ESM.xlsx-HPT-Gene_name
Caption: 24 traits (Ntotal ≈ 5,600,000 without adjusting for sample overlap across studies, Supplementary Data **1**)  Supplementary Data 1

Genes (258): TCEA2, NUP160, DDB2, OSGIN2, SPINK8, MPO, RMC1, DGKD, SNX16, FBN2, RSRC1, PFKM, PRRC2A, CEP170, CNNM2, TRIM38, HAUS8, MPI, PCNX3, ABCF3, NMT1, ATF1, ERI1, MAP4, MANBA, TP53, TMEM116, SLC5A11, VKORC1, GTF2B, CYP2U1, ARVCF, PRELID1, CENPO, SCAI, SWAP70, IMPA1, ITPKA, FDFT1, FNBP4, CD164, CLEC18A, GNGT2, TNNT3, FAM167A, SIK2, SLCO3A1, OS9, GIT2, AGPAT1, NR1H3, DIP2B, BLK, SIDT2, HECTD4, UBE2Z, PABPC4, ANAPC4, SEMA7A, NAA60, STX12, RALGAPA1, SMN2, HLA-DRB1, LIMA1, PHF13, BANF1, PPP1R3B, DCAKD, KIF24, ATP6V1G2, PAX5, RHOC, PLXNB1, CLIC4, CPEB4, TP53INP1, RERE, NPPA, RASIP1, NCR3, DCAF16, TNFSF13, PTPN12, PHETA1, NSD1, UNC13D, CLIC1, CDC25A, EYA3, USP38, BMAL1, NSG2, CHEK2, EGFL8, KDF1, ANKK1, SPNS1, GPR3, SLC9A1, B3GALT2, HSPA4, ZNF891, TBX21, CTDNEP1, ARF1, HSD17B12, HLA-B, HOXB9, AKR1B1, PIK3C2A, TNFSF12, DVL2, PWWP2B, SLC68A1, NAA25, SMG8, SIPA1, VARS2, SLC48A1, CHD3, MPDU1, EDEM3, SPDYE12, MTHFR, HIVEP3, CFDP1, CSTPP1, HSD3B7, PPL, ACP2, RPAP3, RPP25L, UPF3A, ZZEF1, TNXB, NOTCH4, MLF1, NBN, WARS1, AIF1, FMNL3, PSMC3, ARHGAP1, ZBTB24, VGLL4, AK9, BCKDK, VWA7, GLRX2, CLCN6, TCTN1, PHF12, ACE, KDM6B, GRK4, CDK11A, SLC39A13, CDC16, CSK, LYZ, LTK, ZNF668, ABHD17C, PTPRJ, ZBTB46, SDCCAG8, LDB1, CKB, CRIP3, SAPCD1, FES, H2BC12, ZNF589, SFXN2, RHD, RPN1, MAPKAPK5, GAB1, RRP1B, KLHL17, SPATA2L, NT5C2, HLA-C, HOXC4, RTF1, TNK1, YEATS4, HLA-DRB5, PHKG2, ABCF1, OPRL1, SPATA33, BAG6, ACADVL, CLOCK, HINT3, NME6, ATP5MC1, QPCT, PRKD3, CFAP119, DDX19B, HEXIM2, ARID1A, CTSB, TRAFD1, ULK3, INO80E, VARS1, MFHAS1, NSUN6, MAPKAP1, CHP1, NTN5, PPP1CC, HLA-DQA2, SLC18B1, SCAMP2, PPCS, WASF2, LTA, PPT2, SPDYE5, SPG7, RANBP2, GPATCH3, COG4, CEBPZOS, DNMT3A, NDUFAF1, NEIL2, ZNF443, DDR1, H2BC5, ZBTB4, ZNF585B, GALNT4, APOLD1, SLC4A7, ZNF793, NELFCD, JMJD7, PIGV, RAPSN, ADO, CWF19L2, SLC35G5, ZDHHC18, NUDT2, COX5A, CSNK2B, POC1B, EIF3C, MTMR9, DDAH2, ZNF26, NCF1
Column: 41467_2022_34016_MOESM4_ESM.xlsx-HPT-Gene_ID
Caption: 24 traits (Ntotal ≈ 5,600,000 without adjusting for sample overlap across studies, Supplementary Data **1**)  Supplementary Data 1

Genes (114): IL27, GPX1, SLC22A4, ERAP2, TENT4B, SPNS1, GSDMB, NPIPB7, TMED1, KIF21B, SEC16A, LTA, AURKAIP1, PPP1R1B, LRP1, RPS6KA2, BRD7, RBM5, IL18R1, MST1, TTC33, HLA-DQB2, HLA-DQB1, SHISA5, HELZ2, CXCR2, THAP4, FCMR, KLHDC8B, SULT1A2, PFKFB4, ADAM15, SUFU, TOP2A, PGAP3, MTX1, SNAPC4, JAK2, PTK6, SLC22A5, SGF29, MRPL20, THBS3, SULT1A1, DAG1, PRXL2B, ANKRD65, GMEB2, EEF1A2, ATG16L1, HLA-DRB1, ARPC2, ADO, ICAM5, CELSR3, P2RY2, AGPAT1, IKZF3, POLR2E, HLA-DRB5, INAVA, PARK7, TUFM, ATAD3C, GLI1, RBM6, CUL2, POU5F1, CXCR1, CLN3, NAGLU, GPR25, IL33R, EFNA1, NKD1, ATP2A1, SLC26A6, SLC60A2, CARD9, ZBTB12, SCNN1D, STARD3, IL24, HLA-DQA1, TAP2, IL12RB2, ADCY7, PFDN6, ZGLP1, SAPCD1, PRKAR2A, RNASET2, INPP5E, STAT5B, UBA7, SH2B1, VWA7, EIF3C, LNPEP, GPBAR1, APEH, ORMDL3, CLIC1, STMN3, MAPKAPK2, HLA-DQA2, HLA-DOB, TNFRSF14, TNFSF8, KIF3A, DNLZ, ENTR1, UBE2L3, FNIP1
Column: 41467_2022_34016_MOESM4_ESM.xlsx-IBD-Gene_name
Caption: 24 traits (Ntotal ≈ 5,600,000 without adjusting for sample overlap across studies, Supplementary Data **1**)  Supplementary Data 1

Genes (115): DAG1, ANKRD65, POU5F1, ATG16L1, MTX1, IL27, TNFRSF14, TTC33, CELSR3, STMN3, HLA-DQA1, SULT1A2, HLA-DRB5, FNIP1, KLHDC8B, EEF1A2, ATAD3C, SLC22A5, PFKFB4, MST1, SLC22A4, MAPKAPK2, THAP4, NKD1, TMED1, QARS1, RBM6, AURKAIP1, THBS3, GPR25, CXCR1, HELZ2, SNAPC4, ENTR1, IL24, EFNA1, PRXL2B, GPBAR1, SCNN1D, ADAM15, PARK7, P2RY2, SUFU, ICAM5, HLA-DRB1, GPX1, AGPAT1, UBA7, EIF3C, GMEB2, CUL2, GSDMB, STAT5B, NAGLU, KIF21B, SGF29, LTA, INPP5E, FCMR, TAP2, PRKAR2A, INAVA, SAPCD1, CLN3, HLA-DQA2, JAK2, STARD3, RNASET2, PFDN6, ADO, CXCR2, ATP2A1, SULT1A1, HLA-DQB2, SEC16A, IL18R1, SLC26A6, IL33R, ARPC2, TOP2A, UBE2L3, SPNS1, IL12RB2, ORMDL3, RPS6KA2, ADCY7, ERAP2, BRD7, ZBTB12, GLI1, SHISA5, IKZF3, HLA-DOB, SLC60A2, APEH, LRP1, CLIC1, NPIPB6, KIF3A, MRPL20, POLR2E, TENT4B, SH2B1, CARD9, LNPEP, PGAP3, VWA7, RBM5, PTK6, TUFM, PPP1R1B, ZGLP1, DNLZ, HLA-DQB1, TNFSF8
Column: 41467_2022_34016_MOESM4_ESM.xlsx-IBD-Gene_ID
Caption: 24 traits (Ntotal ≈ 5,600,000 without adjusting for sample overlap across studies, Supplementary Data **1**)  Supplementary Data 1

Genes (41): RBM6, PLCD3, MON1A, CDK11A, UBA7, CGGBP1, HEXIM2, TCF4, DRC8, BYSL, SMAD5, SLC39A13, TYW5, PML, GIN1, CCDC90B, DCAKD, UBL7, LONRF1, NT5C2, C1QTNF4, SNU13, MYBPC3, STOML1, DESI1, NMT1, PPIP5K2, ZDHHC5, ZNF875, STAU1, MAP1LC3A, SNX11, CPEB2, ALG5, PSMC3, ZFAND2A, FOSL1, SNCA, MAP2K5, LDB1, PAM
Column: 41467_2022_34016_MOESM4_ESM.xlsx-INS-Gene_name
Caption: 24 traits (Ntotal ≈ 5,600,000 without adjusting for sample overlap across studies, Supplementary Data **1**)  Supplementary Data 1

Genes (42): ALG5, SNU13, DESI1, PPIP5K2, RBM6, PLCD3, MAP2K5, PSMC3, FOSL1, CCDC90B, NMT1, PAM, BYSL, DRC8, LONRF1, DCAKD, TYW5, MYBPC3, C1QTNF4, ZNF875, GIN1, MAP1LC3A, SNCA, STOML1, UBL7, SMAD5, LDB1, MON1A, STAU1, LOC124902694, PML, ZFAND2A, CDK11A, HEXIM2, ZDHHC5, CPEB2, CGGBP1, NT5C2, UBA7, TCF4, SLC39A13, SNX11
Column: 41467_2022_34016_MOESM4_ESM.xlsx-INS-Gene_ID
Caption: 24 traits (Ntotal ≈ 5,600,000 without adjusting for sample overlap across studies, Supplementary Data **1**)  Supplementary Data 1

Genes (106): EEIG2, THADA, HNRNPUL1, ZNF226, DARS1, NECTIN2, CDT1, HES7, RAB34, FBXO46, GEMIN7, MPI, NTN5, POLR1A, ILRUN, VARS2, CYB561D1, ATXN7L2, DMWD, DHODH, TRAFD1, PCBP4, PSRC1, HLA-C, ZPR1, ELAPOR1, PROCA1, ACAD10, SMARCA4, HAVCR1, IGSF23, LDLR, ZNF57, LPAR2, CEP85L, ZDHHC18, CRLF1, DDX56, NRBP2, PHETA1, DOCK7, RHCE, SLC44A2, LTA, MCM6, KLRG1, CABLES2, SRPRA, ZNF93, GRINA, ILF3, ZNF491, CERT1, TIRAP, PPP1CC, PLEC, GATAD2A, GSTM3, NDUFA13, PARP10, ZNF180, AMIGO1, NAA25, POC5, RASIP1, ERAL1, ABO, CKM, HP, CEACAM19, NPEPPS, OASL, FADS1, DCPS, TBKBP1, TM2D1, RAB3IL1, ARID1A, NFKBIL1, C12orf43, FAM222B, TMEM258, EVI5, NSMAF, ZNF512, ARCN1, TTF1, FADS2, SLC39A7, COPZ2, SIRAL1, PDE4A, REXO4, CILP2, CETP, KANK2, TMED4, MAU2, SPATC1, CELSR2, MAF1, MBTD1, MAFB, PPARG, ZNF486, RHD
Column: 41467_2022_34016_MOESM4_ESM.xlsx-LDL-Gene_name; 41467_2022_34016_MOESM4_ESM.xlsx-LDL-Gene_ID
Caption: 24 traits (Ntotal ≈ 5,600,000 without adjusting for sample overlap across studies, Supplementary Data **1**)  Supplementary Data 1

Genes (345): HLA-DRB1, PIGL, IRF4, XPO6, PRSS16, RPN1, CD33, PAX8, ZNF664, TNFRSF10B, NEIL2, SSH2, TMEM69, BANF1, MGAT4B, FAM170B, SEPHS2, KLF3, UBXN2A, REEP3, DUSP12, CCHCR1, SQSTM1, STARD3, POLR1H, MDC1, GLCCI1, CHD7, CNIH4, NEU1, ARLN, CNNM2, MAP3K5, CCDC9, MARK3, SLC35E1, SAMD15, SRRM5, USP32, SNAPC4, CXCL8, PSEN2, SLC22A5, APOBEC3D, LY6G5B, ZNF292, PHKG2, PRR14, FRAT2, PPP1R3B, LAPTM5, HLA-B, IKZF3, TRAFD1, S1PR3, NOTCH4, NAA25, DDR1, ERI1, PRRC2A, NDFIP1, CSNK1G1, OAS2, NLRP3, UPP1, ZNF391, EXOC3L2, ACSL6, TNFRSF10C, RMI1, SLC25A24, ZMIZ2, FADS1, GTF2H2C, TAF9, FAM222B, ABCC5, DDAH2, ALDH2, HLA-C, TRIP4, AHI1, KIF1C, RPS6KB1, ORAI3, MYBPC3, ZNF513, PGBD1, ETHE1, ZNF688, NRBP1, CBX7, SLC35D4, SEC16A, CREB5, CERKL, DEF6, MCM3AP, LIMA1, CSNK2B, PCNT, AGPAT1, MFHAS1, PRKAB1, POU5F1, CCDC125, RTF1, NFKBIL1, MAN1B1, EGFL8, TAGAP, SLC12A7, LIPA, AZIN1, SMARCD1, ZNF76, TCTN1, CKB, HECTD4, KLF2, DIP2B, MAPK3, FHIP1A, SCAP, C4B, NELFE, AKR1A1, BAZ2B, BTN3A2, ZNF512, AIF1, HLA-DQA1, CADM4, MFSD2B, CARD9, COQ8A, VARS1, GABBR1, HSF2, ABO, PNKD, FASTKD4, HLA-F, TYK2, HSD3B7, ACAP1, ADORA2B, APBB1IP, HLA-DRB5, PPT2, H1-4, AAMP, ZBTB22, ZKSCAN4, CENPV, WIPF2, PHETA1, VIPAS39, P4HA2, HLA-E, NCOR1, ZNF232, NPR2, GPANK1, ZKSCAN3, ALDH8A1, PPP1R1B, ENTPD2, HSPA1A, LEPR, SCIMP, HLA-G, GBGT1, ZNF668, KIF3A, PTPN22, CORO6, POMT1, NR1D1, FCGR2C, CCDC12, PRMT2, NUFIP2, SKIC2, MTMR9, HBS1L, TOP2A, PPP1R11, NLRC5, THRA, KCTD11, TRMT61A, ZC2HC1A, IER3, CKM, MED1, TMEM259, GSDMB, GPBAR1, HLA-DMA, CASC3, CDKN2A, ARHGAP15, FLOT1, NBEAL2, TRIM8, NPAT, ADRB2, C1QTNF4, ZNF165, CDK7, L3MBTL3, SLC35G5, RABEP1, EFEMP2, GDPD1, C19orf44, FADS2, UBE2E3, TBC1D9B, RPA2, VKORC1L1, PKN3, ABCA2, RAB2A, CCDC183, LPAR1, HLA-A, LTA, TTC19, EXOSC1, C4A, FUT7, TRIM10, GSDMA, EIF2B1, CHSY1, RBPMS2, VARS2, RRP12, VLDLR, P2RY13, PPM1G, HELLS, MSL1, RAB34, SLC35A1, HLA-DQA2, FCGR2B, ZFP3, SLC49A3, OR2B6, ATF6B, DAXX, CFL1, ZFP57, NT5C2, HSPB9, XRCC1, PIK3R3, GIT1, RERE, ICAM5, APOBEC3H, ENTR1, SETD1A, HLA-DOB, TCF19, MED12L, BLK, H4C12, TAPBP, IFT38, NCR3, PTPRJ, FAM167A, PFN4, PXYLP1, TMEM116, ATG7, ITGA4, TNXB, H2BC5, NASP, IFITM3, RAD51B, JAZF1, SLC22A4, PRAM1, CD164, SBNO1, NOXRED1, MUS81, RNFT1, LSM10, H3C4, LTB, TMEM258, CYP21A2, LST1, PGAP3, KLC3, TBC1D12, FAM53B, ENO1, H2AC6, PROCA1, ARK2N, RPS10, ORMDL3, FDFT1, CXCR2, CLIC1, SUFU, SLC45A4, DNASE1, MICA, NUP88, HFE, DVL3, S100B, KRTCAP3, AP4E1, RAPGEFL1, RMC1, EPS15L1, FES, DOCK8, H4C8, ARHGAP19, STIMATE, TMED8, SETD2, HSD17B1, SNRPC, ATXN1, IFITM2, FKBPL, MED24, MAPKAPK5, INPP5E, APOM, ARPC2, MMS19, ZSCAN9
Column: 41467_2022_34016_MOESM4_ESM.xlsx-LEUC-Gene_name
Caption: 24 traits (Ntotal ≈ 5,600,000 without adjusting for sample overlap across studies, Supplementary Data **1**)  Supplementary Data 1

Genes (341): EXOSC1, SLC22A4, MYBPC3, SCIMP, AHI1, CSNK2B, MAPK3, DUSP12, ZNF232, LEPR, XPO6, TBC1D12, C1QTNF4, CCHCR1, CCDC12, RABEP1, PGAP3, INPP5E, HLA-B, TRIM8, CDK7, OR2B6, CKB, IER3, CDKN2A, CNNM2, SCAP, SSH2, TRAFD1, FADS1, RPA2, FAM170B, CYP21A2, MTMR9, C19orf44, CD33, H4C8, HSD3B7, NRBP1, CADM4, PPP1R3B, APBB1IP, HLA-A, STARD3, TCF19, NAA25, GSDMB, CCDC9, SETD1A, BTN3A2, LAPTM5, ADORA2B, CERKL, HLA-C, REEP3, CREB5, FAM53B, HSPA1A, PNKD, CARD9, PHETA1, RAB2A, GPANK1, RMI1, ZNF76, EGFL8, HLA-DRB5, S100B, RPS6KB1, MGAT4B, APOBEC3H, NEIL2, PRMT2, IKZF3, PHKG2, HLA-DQA2, ENTPD2, ALDH2, NFKBIL1, LTB, TMEM259, ZNF512, GPBAR1, VARS1, NCOR1, DVL3, XRCC1, SLC25A24, TNXB, H2BC5, IFT38, AK6, IFITM3, C4A, KIF3A, CORO6, TOP2A, MAPKAPK5, RAPGEFL1, NPR2, CHD7, CD164, CASC3, SMARCD1, C4B, MUS81, PPM1G, ARPC2, ORMDL3, TRMT61A, ZKSCAN4, CNIH4, ZSCAN9, PPP1R11, MED12L, DIP2B, SKIC2, KLF3, PRR14, NUFIP2, ZMIZ2, HLA-DMA, HLA-E, NELFE, CCDC125, FES, TNFRSF10C, AGPAT1, BANF1, PRAM1, AP4E1, GDPD1, MMS19, S1PR3, HSD17B1, ETHE1, EFEMP2, CXCL8, SLC12A7, ZFP3, NBEAL2, HLA-F, PIGL, ZNF513, OAS2, ZNF165, HELLS, PROCA1, SQSTM1, TNFRSF10B, HLA-DQA1, ZNF664, PKN3, RBPMS2, SAMD15, ORAI3, CFL1, SNRPC, NCR3, POU5F1, TAGAP, FAM222B, SETD2, UBE2E3, NASP, ITGA4, DEF6, ACSL6, NPAT, SLC35E1, RMC1, MED1, GSDMA, SEPHS2, PPT2, AIF1, VKORC1L1, NR1D1, PTPRJ, VIPAS39, HLA-G, IFITM2, SUFU, ZNF391, AKR1A1, FRAT2, RERE, RAB34, PTPN22, VARS2, H1-4, USP32, TTC19, PRRC2A, EIF2B1, COQ8A, ARK2N, ABO, ZNF292, TBC1D9B, TAPBP, ABCA2, ALDH8A1, FKBPL, CLIC1, HSF2, CSNK1G1, PAX8, LSM10, AZIN1, LTA, TRIM10, MCM3AP, APOM, APOBEC3D, MDC1, TYK2, BLK, JAZF1, LIMA1, HECTD4, STIMATE, ABCC5, CXCR2, GTF2H2C, NOTCH4, TMEM69, DDR1, ZFP57, ZC2HC1A, MSL1, PRSS16, HLA-DOB, FCGR2B, ZKSCAN3, TMEM258, RNFT1, RRP12, ARLN, SRRM5, NLRC5, TRIP4, DDAH2, PPP1R1B, FLOT1, LST1, PIK3R3, DAXX, P2RY13, MAN1B1, SLC35A1, NLRP3, LPAR1, SLC35D4, FASTKD4, CBX7, CKM, MAP3K5, NDFIP1, MARK3, TCTN1, ZSCAN26, EPS15L1, DOCK8, KLF2, TMEM116, PSEN2, MED24, ACAP1, NEU1, POMT1, WIPF2, PXYLP1, THRA, BAZ2B, ADRB2, ZNF668, TMED8, ENTR1, CENPV, PGBD1, NOXRED1, FDFT1, SLC35G5, CHSY1, RPN1, PRKAB1, HLA-DRB1, NUP88, PFN4, GABBR1, CCDC183, PCNT, SEC16A, ATXN1, SBNO1, GIT1, DNASE1, FHIP1A, L3MBTL3, RTF1, GBGT1, LY6G5B, ENO1, H2AC6, AAMP, LIPA, VLDLR, SLC49A3, KRTCAP3, UPP1, ICAM5, SLC45A4, SLC22A5, SNAPC4, HBS1L, MFHAS1, FAM167A, NT5C2, GLCCI1, ZNF688, POLR1H, KLC3, FUT7, ATG7, H3C4, ERI1, UBXN2A, FADS2, ZBTB22, MFSD2B, IRF4, ARHGAP19, RPS10, RAD51B, ARHGAP15, KCTD11, ATF6B, MICA, P4HA2, KIF1C
Column: 41467_2022_34016_MOESM4_ESM.xlsx-LEUC-Gene_ID
Caption: 24 traits (Ntotal ≈ 5,600,000 without adjusting for sample overlap across studies, Supplementary Data **1**)  Supplementary Data 1

Genes (353): HSF2, SBNO2, TADA2A, TCTN1, HORMAD1, CREB3, ZNF76, H1-4, ARPC3, APOBEC3D, CDKN2A, GPR25, CSTPP1, NUP88, FOXO1, ORAI3, SNRNP35, CLIC3, KLF3, RABEP1, ZC2HC1A, LTBR, RIPOR2, ZNF608, ARL6IP4, PRMT2, NPDC1, IRF4, CENPT, TTC28, MVP, PPT2, CTSK, SPHK1, ATXN2, OAS2, TRIM10, SMG9, STARD3, RAB8A, PSMB9, UBE2O, TPM2, TRAFD1, PLEKHA6, HECTD4, AP1M1, SLC25A11, SETD2, EIF2B1, FCGR2B, PDE6D, H2AC6, RPS10, SLC35E1, SLC22A5, ZKSCAN3, FUT7, RAB24, SCD5, PRR14, P4HA2, NAA25, ALOX15, RFX5, BCL2L11, OR2B6, SRP54, ZNF165, SRGN, BTN3A2, UBASH3B, ORMDL3, XBP1, LTA, ELOC, TNXB, IL12RB1, MIER1, DNAH10, DPP7, STX1B, SLC25A15, SUPT3H, LST1, HLA-DQA1, FAM170B, ABCB9, NCR3, CCDC12, H4C12, CSNK2B, PHKG2, SEPTIN1, MAPK3, UBE2L3, HLA-DQA2, VARS2, C4A, ANO8, RERE, SMIM7, SAAL1, CCDC183, ABHD14A, TYK2, CTSS, PSMD4, CCNA2, TAOK2, CCDC117, HLA-G, CBX7, ZBTB38, AGPAT1, HLA-C, L3MBTL3, BAG6, CKB, ELP6, TMEM273, AIF1, UBXN2A, NELFE, BCKDK, CARD11, MCL1, MTRFR, SPTA1, C5, TRAF3, ANXA6, ZNF646, EGF, BRMS1L, RNF112, TMEM116, EPS15L1, CHEK2, SAPCD2, FAM216A, OGFOD2, CFLAR, ALDH2, DDR1, HSPA1A, POU5F1, ARMC5, PGBD1, FAM32A, TENT5B, COL11A2, CYRIB, DENND1B, MCM3AP, TRMT61A, SREBF1, NR1H3, NFATC1, ABCA2, DNMT3A, DUSP14, HBS1L, HLA-DRB1, HLA-A, THOC5, EOMES, VWA7, SETD1A, CASP8, ZNF668, ZKSCAN4, H2BC17, PHF19, MANBA, ATF6B, APOM, IL33R, OSER1, PRSS16, PKIA, IL20RB, PDAP1, FLACC1, CPNE7, GSDMB, MFSD2B, DPAGT1, H3C4, ZNF747, ZNF688, SEPHS2, C4B, IER3, PFN4, LIF, ARRB2, PTPRJ, P2RY13, IL18RAP, ASAP3, TCF25, KLF12, BZW1, LUZP1, AGRP, GPANK1, POLR2E, MAPK7, CPSF4, PRRC2A, LY6G5B, MED24, GIMAP7, ZNF664, PCNT, MEGF9, ACACA, RNF19A, PPP1R11, C2CD2L, PHETA1, SUPV3L1, PMM1, UBE2E3, FBXW2, FAM53B, VARS1, IQGAP1, MRPS31, APOBEC3H, ZMYND15, CDK13, NFKB1, DEF6, S100B, RAB2A, ADO, MARCHF8, EDN3, TAP1, NLRC5, ZNF512, NUP160, TNFRSF1A, CYP21A2, SLC5A10, DDX39B, UQCR10, SKIC2, ICAM3, GABBR1, CORO6, NIPSNAP1, LTB, PAX8, KDELR2, ZFP57, SNRPC, INAVA, ACSF3, ENTPD2, KLF2, ALDH8A1, ACAD10, CNR2, SAE1, HSH2D, PPP2R3C, KCTD2, ILRUN, DDB2, HSD3B7, H2BC5, SSH2, PSMD5, STRADB, KMT5A, ARHGAP15, MST1R, SEC14L3, VKORC1, SLC22A4, PGAP3, MPIG6B, KIF3A, MED11, FASTKD4, EGFL8, RASA3, ZFP3, VPS26A, DIP2A, NOTCH4, DDX54, CRTC3, PLEKHG6, TCF19, MAPKAPK5, ACP2, KAT8, CCHCR1, NBEAL2, FAM241A, BAG5, KIF22, NPIPB3, HKDC1, TEF, SLC35D1, NUFIP2, ZSCAN9, HLA-DOB, IL18R1, HLA-DRB5, CNTRL, HLA-E, PACSIN1, SETDB1, MAN1B1, CFAP119, SLC35G2, TOM1L2, SIGLEC5, ADCY9, ZRANB3, ICAM1, POLR1H, SYN2, C19orf44, MDC1, IKZF3, HLA-DMA, PHACTR4, ATAD2B, SCAP, ICAM5, FLOT1, SCML4, KCTD9, FKBPL, NEU1, HLA-DQB1, NFKBIL1, OAS1, ARRDC2, CDKN2B, MICA, S1PR3, ITSN2, APOLD1, FAM114A1, DDAH2
Column: 41467_2022_34016_MOESM4_ESM.xlsx-LPC-Gene_name
Caption: 24 traits (Ntotal ≈ 5,600,000 without adjusting for sample overlap across studies, Supplementary Data **1**)  Supplementary Data 1

Genes (350): UBXN2A, S100B, CASP8, XBP1, OGFOD2, SAE1, KLF3, ACAD10, KLF12, SMIM7, ALDH2, HLA-E, CKB, SNRPC, ARRDC2, DNAH10, THOC5, HLA-DRB1, ALOX15, MED11, ZRANB3, HLA-C, DDAH2, PTPRJ, ACSF3, IL20RB, IL12RB1, TAOK2, IL33R, CYRIB, VARS2, DEF6, SLC22A4, TEF, ARHGAP15, HSF2, MST1R, MRPS31, TRAF3, ADO, PPT2, FAM216A, SMG9, FOXO1, MIER1, DDB2, SRGN, NUFIP2, NR1H3, EGFL8, TCF19, KDELR2, NELFE, CRTC3, CCDC183, PMM1, HECTD4, ARMH2, MAPK7, PRRC2A, PLEKHA6, SUPV3L1, SLC35E1, C2CD2L, CSTPP1, ZSCAN26, CNTRL, MVP, ZNF76, PHF19, BRMS1L, SEPHS2, SLC35G2, VPS26A, OR2B6, CCDC117, BAG6, PHKG2, AGPAT1, CYP21A2, NPIPB11, PRSS16, PDE6D, PPP2R3C, CREB3, C5, S1PR3, SCD5, NPIPB12, AGRP, GIMAP7, L3MBTL3, ZC2HC1A, TCF25, P2RY13, ABCB9, EPS15L1, RPS10, LIF, ICAM5, BAG5, ICAM3, NUP160, MICA, PFN4, DPP7, CPNE7, FCGR2B, TYK2, EIF2B1, TRIM10, PSMD4, DIP2A, FAM53B, UBE2L3, ACP2, CDK13, FAM114A1, ZNF664, SLC25A11, LTB, CHEK2, SAPCD2, IL18R1, KAT8, LUZP1, MPIG6B, TMEM273, ENTPD2, NAA25, PLEKHG6, FASTKD4, IER3, ANXA6, CSNK2B, CCDC12, MARCHF8, ORAI3, ZFP57, SBNO2, CFLAR, ELOC, RNF19A, MFSD2B, CDKN2B, STRADB, HLA-DQB1, AIF1, PRMT2, TCTN1, DNMT3A, NIPSNAP1, HLA-DQA1, UBASH3B, SCML4, HKDC1, ZNF668, SREBF1, PCNT, BZW1, FKBPL, OAS2, CTSS, RAB8A, ALDH8A1, HBS1L, INAVA, APOBEC3D, UBE2E3, MEGF9, C4B, HLA-DMA, APOM, ARRB2, SETDB1, IRF4, NUP88, SNRNP35, RNF112, MAPKAPK5, SUPT3H, TAP1, RAB24, NFKB1, MANBA, GABBR1, ANO8, H2AC6, MED24, KMT5A, HORMAD1, PKIA, FBXW2, TNFRSF1A, FLOT1, VWA7, HLA-G, DDR1, SAAL1, IL18RAP, AP1M1, KCTD2, STX1B, SETD2, ZNF165, PGBD1, FUT7, NLRC5, UQCR10, ZNF747, TMEM116, PDAP1, DDX54, NPDC1, PHACTR4, ARPC3, ARL6IP4, ATXN2, POLR1H, PPP1R11, POU5F1, RFX5, NOTCH4, SPHK1, ZBTB38, STARD3, CARD11, MCM3AP, PRR14, SEC14L3, PACSIN1, FLACC1, EOMES, SKIC2, LTBR, CNR2, RABEP1, ZKSCAN3, HSD3B7, SETD1A, COL11A2, SRP54, TTC28, HLA-DQA2, RERE, C19orf44, SLC5A10, ILRUN, RAB2A, H1-4, GSDMB, GPR25, FAM170B, DENND1B, SLC25A15, ITSN2, HSH2D, FAM241A, PHETA1, EGF, HLA-DOB, DDX39B, RIPOR2, CLIC3, IKZF3, ZNF608, ZFP3, ZMYND15, PSMB9, SLC22A5, MCL1, H3C4, LY6G5B, ZNF512, HLA-DRB5, ASAP3, APOBEC3H, POLR2E, BTN3A2, KCTD9, TOM1L2, SSH2, H2BC5, ABHD14A, ATAD2B, NBEAL2, HLA-A, MDC1, CDKN2A, MTRFR, LTA, MAPK3, UBE2O, RASA3, CORO6, CPSF4, TRAFD1, VARS1, MAN1B1, TNXB, SPTA1, PSMD5, EDN3, ZSCAN9, NEU1, OAS1, C4A, CCHCR1, TENT5B, KLF2, VKORC1, PGAP3, SLC35D1, ZNF646, CENPT, NFKBIL1, PAX8, ORMDL3, P4HA2, OSER1, BCKDK, CFAP119, ADCY9, ZNF688, CCNA2, ARMC5, DPAGT1, KIF3A, ATF6B, SCAP, CBX7, KIF22, BCL2L11, GPANK1, ABCA2, SEPTIN1, TPM2, ZKSCAN4, TRMT61A, FAM32A, ELP6, ICAM1, NFATC1, IQGAP1, HSPA1A, NCR3, CTSK, SYN2, APOLD1, LST1
Column: 41467_2022_34016_MOESM4_ESM.xlsx-LPC-Gene_ID
Caption: 24 traits (Ntotal ≈ 5,600,000 without adjusting for sample overlap across studies, Supplementary Data **1**)  Supplementary Data 1

Genes (329): ZNF165, ALDH2, CLMB, CD81, LSP1, TIE1, OSER1, PRSS16, MFHAS1, FAM170B, HSPA1A, SSH2, CTSK, ARL17A, RFX5, SLC7A8, RPRD2, BYSL, ATG7, C6orf47, MPI, DDR1, CERKL, TRIM24, MPO, GABBR1, CUEDC1, BLK, MED20, NHERF1, COL4A1, SREBF1, PSMD4, LY6G5B, ATXN3, TRMT61A, NOL4L, ADO, LTO1, TSSK6, KLRC1, LTBR, RAB7A, NSRP1, LIPE, BAZ2B, ATP6V1G2, MDC1, PLEKHM1, PRPF3, PKN1, ADSS2, CIAO2A, DACH1, MST1R, MARK4, MMAB, TNFRSF1A, ZNF687, CD52, KCNN4, GPR35, TRIM10, NLRP12, CSF1R, SLC68A1, APOM, HLA-B, MTMR4, PACC1, BTN3A2, RAB8A, BAG5, HSPB9, ZFP57, ABCF1, MVP, ARID5A, KSR1, C4A, ILRUN, GPBAR1, HECTD4, SRP54, PM20D1, ARPC2, ZNF683, MARK3, KDELR2, TRIM37, LPAR1, NELFE, UPB1, SEC22C, C14orf119, CD300LF, EGF, UBE2E3, CSNK1G1, HOXA1, ARRDC2, MRPS21, NBEAL2, MCL1, IFITM3, AAMP, CLIC1, KLRC4, DDB2, EXOC3L2, LEAP2, CEBPB, PLAGL1, IFT122, CCR2, FBXW9, H2BC5, CXCR1, GCNT2, CORO6, HORMAD1, MAPK3, IQCN, RBPMS2, CMKLR1, CCR3, EGFL8, NUCKS1, IER3, ZNF155, RMND1, SEPHS2, GATAD2A, EXOSC1, TNFRSF10A, CCND3, APOBEC3H, TNFSF14, CXCR2, OAS2, HLA-E, SLC25A15, TENT5C, SEPTIN4, TBX6, GPR27, H3C4, PROK2, SKIC2, TMEM156, HSPA1B, TRAFD1, SLC23A3, SLC35G5, ELL, GNG10, ECHDC2, NT5C2, HOXA5, YPEL3, CTSS, PPT2, C1orf226, RPS6KB1, DR1, UBASH3B, CSK, DOCK10, GALNT4, ZBTB12, SKAP2, ITPRID2, ANXA9, ITGA4, JAZF1, ATXN1, SELL, XCR1, LOXL3, FRS3, LST1, GBGT1, MAP3K5, SV2A, VARS2, ID2, MTMR9, TCTN1, P4HA2, ZKSCAN4, LRRC8B, LRRC37A2, KIF1B, CNNM2, DDX39B, YJEFN3, PRR11, HLA-DQA1, ATF6B, FRAT1, MTHFS, ADORA2A, INO80E, SETDB1, ULK3, CRLF1, FLT3, SLC41A1, RPN1, HBS1L, RNFT1, TMEM121B, NDUFA13, NLRC5, KANSL1, DUSP14, NENF, ALDH8A1, TRMT1L, FDXR, MRPS31, HLA-DQB1, PGBD1, CKB, PLEKHG6, DPP8, HLA-G, ZNF688, HMGXB3, ANKRD55, H4C12, ACP2, SCP2, HLA-DRB1, ISYNA1, MED24, VILL, SLC22A4, PRR14, H2AC6, PLEKHO1, ZRANB3, RNF2, ARHGAP19, LPAR2, TADA2A, GIT1, CTDP1, S1PR3, H2BC17, ARK2N, NR1H3, PHETA1, PLAGL2, DUSP15, ZKSCAN3, AHI1, GDPD3, SNX1, NEU1, TNXB, HLA-C, KLRC3, TM9SF4, TMED5, POLR1H, GPANK1, NOTCH4, KIF3A, APOBEC3G, HSF2, PIK3R3, C4B, CIART, ACACA, PRRC2A, CSNK2B, C11orf21, MVK, BTN3A1, VARS1, SLC22A5, ABT1, KLC3, TRIP4, SF3B4, EFCAB8, QTGAL, SRP9, PNKD, CCHCR1, BLMH, HOXA3, ZYG11B, BCL2L1, HEATR6, SPRED2, LRRC2, CYP21A2, TIGD6, LSM4, OR2B6, USF1, ASXL1, CKM, SPTA1, SLC11A1, HLA-A, EVI5, RRP12, PRTN3, FCGR1A, LTB, CREB3L2, BCL2A1, SPTBN1, NAT9, ERCC2, FRAT2, COA3, NFE2, NFKBIL1, GRPEL1, FDFT1, H1-4, FLOT1, HLA-F, FOXO1, ARAP2
Column: 41467_2022_34016_MOESM4_ESM.xlsx-MC-Gene_name
Caption: 24 traits (Ntotal ≈ 5,600,000 without adjusting for sample overlap across studies, Supplementary Data **1**)  Supplementary Data 1

Genes (321): HLA-G, HSPA1B, BAG5, TNFRSF10A, GPR27, PROK2, H2AC6, DUSP15, FBXW9, NSRP1, TRIM10, CTDP1, DR1, ABCF1, KLRC4, GPBAR1, LTB, CSNK2B, CD300LF, QTGAL, SLC22A4, PRSS16, FOXO1, TRMT61A, RAB8A, EXOSC1, RBPMS2, SREBF1, LRRC2, OSER1, MTMR9, NFE2, SF3B4, H2BC5, CORO6, BTN3A2, LPAR1, MCL1, RMND1, DOCK10, ATXN3, BTN3A1, HLA-F, VARS2, HLA-DQA1, DDR1, MED20, NR1H3, C4A, USF1, BCL2L1, UBASH3B, ATG7, KLC3, P4HA2, TMEM121B, ADSS2, RNFT1, RRP12, LTBR, CCND3, ILRUN, KIF3A, TSSK6, FLT3, PKN1, ANXA9, CSNK1G1, NEU1, PLEKHO1, PRRC2A, ARID5A, SCP2, MST1R, ARK2N, ATP6V1G2, GDPD3, TM9SF4, ACP2, CLMB, MARK3, CXCR1, C1orf226, MED24, SV2A, CRLF1, SLC23A3, AHI1, KCNN4, ZNF683, IER3, FAM170B, PLAGL1, TIE1, ZNF165, SRP9, GBGT1, CTSK, LEAP2, COL4A1, LY6G5B, C14orf119, MRPS31, FRAT1, C4B, PM20D1, APOM, ASXL1, PNKD, FRS3, HLA-B, SLC22A5, INO80E, SPTBN1, CSK, C6orf47, GIT1, RAB7A, CCHCR1, PIK3R3, ATF6B, ALDH2, TRIM24, ZNF688, NENF, MFHAS1, CEBPB, CKB, ARRDC2, PRPF3, SEPTIN4, SEC22C, SETDB1, NLRC5, PHETA1, NOTCH4, MVP, TRMT1L, TRAFD1, ZKSCAN4, APOBEC3G, ATXN1, VILL, XCR1, RNF2, GPANK1, IFT122, MDC1, GPR35, TRIM37, FDXR, NUCKS1, LPAR2, ZNF687, CCR3, CTSS, ZKSCAN3, TNFSF14, TNXB, ARAP2, H1-4, GALNT4, HSF2, SSH2, CSF1R, HBS1L, SLC41A1, ULK3, PACC1, FLOT1, NFKBIL1, MARK4, PSMD4, ALDH8A1, MPO, MMAB, ZFP57, RPN1, BLMH, BLK, BYSL, OR2B6, CERKL, FDFT1, TBX6, GRPEL1, NBEAL2, ITPRID2, CIART, LTO1, PPT2, GABBR1, SELL, RFX5, OAS2, ARL17A, APOBEC3H, DDB2, HOXA3, RPS6KB1, LOXL3, HLA-DQB1, GNG10, ELL, SKIC2, TMED5, KDELR2, FRAT2, ADO, RPRD2, HMGXB3, SRP54, PRR11, TRIP4, POLR1H, COA3, SPRED2, YJEFN3, SLC68A1, CCR2, ERCC2, JAZF1, BCL2A1, HLA-A, ANKRD55, S1PR3, CKM, ARHGAP19, CMKLR1, NOL4L, MPI, PLAGL2, LSM4, ISYNA1, MVK, SKAP2, CYP21A2, LRRC37A2, HORMAD1, UBE2E3, HECTD4, HOXA1, CD81, NELFE, NAT9, SPTA1, SNX1, KANSL1, CREB3L2, TENT5C, ID2, NT5C2, MTMR4, ZSCAN26, CNNM2, SEPHS2, CLIC1, VARS1, ADORA2A, NDUFA13, CUEDC1, ZNF155, PLEKHM1, TNFRSF1A, ECHDC2, SLC7A8, ZBTB12, EVI5, DPP8, KIF1B, C11orf21, TMEM156, EFCAB8, YPEL3, LRRC8B, NHERF1, MTHFS, LIPE, MAP3K5, KLRC3, TCTN1, SLC35G5, KSR1, H3C4, EGF, TIGD6, HLA-E, PGBD1, LST1, ZRANB3, IFITM3, ITGA4, ABT1, EGFL8, NLRP12, CD52, HLA-C, HOXA5, HEATR6, SLC11A1, KLRC1, HLA-DRB1, HSPA1A, GCNT2, CXCR2, MAPK3, ARPC2, PRTN3, AAMP, DDX39B, BAZ2B, PLEKHG6, IQCN, LSP1, ZYG11B, CIAO2A, SLC25A15, PRR14, UPB1, FCGR1A, GATAD2A
Column: 41467_2022_34016_MOESM4_ESM.xlsx-MC-Gene_ID
Caption: 24 traits (Ntotal ≈ 5,600,000 without adjusting for sample overlap across studies, Supplementary Data **1**)  Supplementary Data 1

Genes (275): ITPKA, VIPAS39, CSNK1G1, CXCR2, LY6G5B, HSPA1A, ERI1, PRRC2A, MTMR9, STARD3, NSF, TRIM10, HLA-DQA2, CADM4, PPP1R3B, RAB34, VKORC1L1, RMC1, NT5C2, AIF1, TRERF1, MAP3K5, HLA-A, FHIP1A, CHD7, SPHK2, ABCC5, CHSY1, ADORA2B, DOCK8, SIRT3, IKZF3, GSDMA, NELFE, TET2, IFITM2, UBXN2A, CXCL8, TRIP4, ORMDL3, TMC4, FDFT1, SLC35A1, FADS1, KRT10, KRTCAP3, SLC49A3, PIGL, ZNF292, XRCC1, LYZ, WNT3, TMEM69, ITGA4, RPN1, TMED8, LRRC37A2, TMEM258, NLRP3, LAPTM5, PGBD1, PPM1G, PIK3R3, USP32, ZMIZ2, MS4A6A, CXCR1, PLEKHM1, AKAP10, TNXB, SMPD2, MERTK, PRSS16, CD164, GPANK1, SLC12A7, PPP1R1B, FRAT2, ENO1, SQSTM1, MYBPC3, EXOSC1, CREB5, ARHGAP19, GSDMB, SLC35G5, CA11, H4C12, MICAL1, HLA-F, SLC25A24, KANSL1, P4HA2, CKM, CSNK2B, JAZF1, ARK2N, PXYLP1, CCDC125, PTPRA, UPP1, ABO, ZNF786, NEU1, RAPGEFL1, KIF3A, MED1, MED24, SEC16A, LIMA1, ZFP57, TNFRSF10C, U2AF1, RAD17, NPAT, HLA-DRB1, C1QTNF4, ERH, CDK7, SLC22A4, ZKSCAN4, TNFRSF10B, VLDLR, PNKD, FLOT1, ZNF76, SKIC2, SAMD15, FCGR2C, AP4E1, MS4A4A, NCOR1, PHETA1, MS4A2, HLA-DQA1, STMN3, HFE, SFI1, PROCA1, AHI1, TCF19, EXOC3L2, TTC19, RBPMS2, SNAPC4, ZNF512, NRBP1, ETHE1, VARS2, NDFIP1, RTF1, TAGAP, ENTR1, HLA-B, C4B, CENPV, CARD9, LST1, RLIG1, ABCF1, HBS1L, ZNF513, DDAH2, NOTCH4, RNFT1, FKBPL, AAMP, SAPCD1, NOXRED1, IER3, ZKSCAN3, INPP5E, WIPF2, MSL1, MMS19, FADS2, BLK, TRAFD1, ATXN1, SLC22A5, RMI1, MTHFD2L, DAXX, NEIL2, NR1D1, MAP3K7CL, IFITM3, IK, MFSD2B, CCHCR1, IFT38, SCAP, CASC3, HLA-C, FAM167A, FBXO28, GUSB, THRA, EGFL8, CCDC12, ARL17A, LEPR, NCR3, GABBR1, HERC4, CCDC200, SLC45A4, STIMATE, GTF2H2C, HNRNPH1, DVL3, PGAP3, YEATS4, KCTD11, PKNOX1, GDPD1, SRRM5, LTA, ALDH8A1, ATF6B, ASH2L, TOP2A, NASP, BTN3A2, DUSP12, DEF6, GPBAR1, FRS2, BAZ2B, ACAP1, CERKL, ARPC2, LSM10, BEND7, APOM, CNIH4, SLC39A9, PCED1A, GLCCI1, TMEM259, PRKAB1, POLR1H, MFHAS1, BRD3, TAF9, TBC1D9B, TCF7L1, AGPAT1, CLIC1, ZNF282, CYP21A2, SETD2, AKR1A1, FASTKD4, ADRB2, LIPA, REEP3, BOLA1, PSEN2, SMARCD1, VARS1, DNASE1, COQ8A, PPP1R11, DDR1, C4A, PPT2, PTPN22, CLK4, HLA-G, HLA-DRB5, NFKBIL1, DIP2B, FCGR2B, ZNF165
Column: 41467_2022_34016_MOESM4_ESM.xlsx-NEUC-Gene_name
Caption: 24 traits (Ntotal ≈ 5,600,000 without adjusting for sample overlap across studies, Supplementary Data **1**)  Supplementary Data 1

Paper: PMC9593997 (part 2 of 3)
